Source: Rummagene, which extracts columns of genes from supplementary tables. Genes are given as human symbols even where the study used another organism, and not in the table's order.

Genes (14): CDH1, CHEK2, CTNNA1, GALNT12, GREM1, MSH3, NTHL1, POLD1, POLE, PTEN, RNF43, RPS20, STK11, TP53
Column: v1.xml-Table_1-Unnamed_0

Paper: PMC6926154
